Gene lists read by software from the paper's tables and supplementary files (Rummagene). Names were converted to human gene symbols, whatever the organism studied; row order is not kept.

Genes (8): SMAD3, CHRNA5, FBXO46, BRD10, FTO, CLEC16A, ASZ1, BLTP1
Column: jcav15p3406.nxml-Table_1-Mapped_Genes

Paper: PMC11134432
